Paper: PMC463309
Gene lists read by software from the paper's tables and supplementary files (Rummagene). Names were converted to human gene symbols, whatever the organism studied; row order is not kept.

Column: gb-2004-5-7-r47.nxml--Gene_symbol
Caption: genes (data not shown): the significant KA/KS ratio differences evident in Tables 3 and **4**  Human genes with poly-glutamine repeat tracts expanded in the human lineage and not at present known to be associated with diseaseTNRC3NFYCDCPIBNCOA3RPF-1RAI2
Genes (5): MAML3, NCOA3, NFYC, POU6F2, RAI2
